Paper: PMC10104878 (part 83 of 99)
Source: Rummagene, which extracts columns of genes from supplementary tables. Genes are given as human symbols even where the study used another organism, and not in the table's order.

Column: 41419_2023_5788_MOESM3_ESM.txt--Unnamed_800
Caption: on five independent GBM expression datasets for all the human TFs [33] (Supplementary Table **S2**)  Supplementary Table S2
Genes (81): MLLT10 TRIM6 KSR1 HSH2D C1R COL1A1 IGF1 BCL2L11 INTS1 NLRP10 F12 CPLX2 DKK4 KLHL40 ITPK1 CEP95 ARMC1 TBX6 HNRNPUL2 PKLR ZSCAN2 SGMS1 IGHMBP2 TNNT3 FGL2 GPR68 LRTM1 CPN2 SOFU1 PSME3IP1 TCTN1 GKN2 FRMD1 PLA2G3 CCL1 ESR2 MUC13 KRT6B IL21 ATG4A AVIL LAMC2 TP53INP1 C1orf115 SLC4A7 IFNA5 TAP2 AMACR HPS1 CKAP2 SAG LTB PLAAT2 KCNK17 TLR6 ATF5 PJA1 NR2E3 GFRA2 GHRH GSK3A CACNA2D1 SLC28A1 MYT1 MYOZ2 SAXO1 CPNE7 MS4A3 SLC25A19 NPTXR CNR2 ME3 ZNF219 ASPG INO80D ALB ACBD4 RHO UBTD1 ILRUN MIER2

Column: 41419_2023_5788_MOESM3_ESM.txt--Unnamed_801
Caption: on five independent GBM expression datasets for all the human TFs [33] (Supplementary Table **S2**)  Supplementary Table S2
Genes (84): KRT12 RHOD CFAP47 GRIP2 DCT LARP4B FATE1 HTRA4 AFF3 MTMR4 CNKSR1 KCNK6 TFG NLRP3 PDE3B ZNF335 ZDHHC19 HNF1B NFATC1 TNFRSF25 GIP PHF3 CACNA1A KCNH5 TWIST1 CARD14 COL2A1 XDH MFAP3 ZNF41 NUP37 FXYD3 FEM1B IFNL2 SPMIP9 FOXO3 GPR37L1 IFIT5 KDM4B LCN1 ODF4 SIPA1L3 S100A4 AMN FHOD3 ANO9 MTHFR MSX2 MAG TCAP AWAT1 BORCS6 ADRA1A WDR62 COX5B SYNJ1 CD3G UTS2 NR6A1 CIDEA DNMT3A OR10A5 CNNM1 SACK1A EDA NCDN MANF IL1RN GP2 CLDND2 DCPH1 MVK COLEC10 CCDC70 BPIFA3 PLEKHF2 MYL11 SLC1A7 ACOD1 ZC3H7B SSX2 ZNF444 RTP3 SLC22A23

Column: 41419_2023_5788_MOESM3_ESM.txt--Unnamed_802
Caption: on five independent GBM expression datasets for all the human TFs [33] (Supplementary Table **S2**)  Supplementary Table S2
Genes (78): GKN1 PICK1 ZNF22 C4BPB SH2D3A RRP1 TNNI2 RHOH GRIA3 MYBPC2 EMX1 ZNF473 DGKE PRKN DQX1 B9D1 LIMD1 NPEPL1 RREB1 CNGA1 SAGE1 UGT3A1 CENPO DUSP9 THOC2 NEU3 SLC11A1 HOXB8 RBPMS POLR2A CD86 KCNJ8 ZNF79 ELK4 HADHA GP5 SNAPC4 TBC1D5 ARFIP1 SLC6A4 ZNF300 S1PR5 KRTAP10-11 TCL1A GYS2 NRL SGCD MYLK3 TNFSF18 WDTC1 LAMB2 KRT34 ZNF205 SLC25A15 MIXL1 MBD3L1 MADCAM1 NCALD VGF HOXD13 SEMA4F CXCR5 ADAMTSL5 UNC45B SIRT3 BUB1 PLEKHM1 SYCP1 PPP1R2 ELP6 DRD5 GLB1L HIPK4 IL19 ADH6 AMHR2 BSDC1 SERPINB4

Column: 41419_2023_5788_MOESM3_ESM.txt--Unnamed_803
Caption: on five independent GBM expression datasets for all the human TFs [33] (Supplementary Table **S2**)  Supplementary Table S2
Genes (75): ST14 CYBC1 GPX2 ACVR1B ADAM7 NEUROD4 GTF3C4 SPANXC SMPD1 FLOT1 ARVCF CRYGC FHIP1A SLIT2 SCN10A RGR ST7 LFNG C8G ZC3H12B POLR3E FLVCR2 KRTAP5-9 CTPS2 GRSF1 IL36A FXYD4 IGL ADAMTSL2 HUNK BAIAP3 H1-6 PPP1R3A PER2 TJAP1 GOSR2 TNS1 BLTP3B TEC PNMA8A ARHGDIG SMAD1 ODF1 EXOC3L2 PLCH1 RNF17 CYBB TMEM174 GCM2 UTP11 HOMER3 CHRNB3 RASL11A GGTLC1 CLPS HOXD9 TPM2 OSGIN1 COL11A2 CNGA4 PAX3 H2BC14 MAPK8IP1 NT5M ULBP2 NOL4L IGFL2 SPATA16 ACVR2A PDIA2 TLR6 CRTAC1 DMBT1 PHAF1 LIPH

Column: 41419_2023_5788_MOESM3_ESM.txt--Unnamed_804
Caption: on five independent GBM expression datasets for all the human TFs [33] (Supplementary Table **S2**)  Supplementary Table S2
Genes (84): TLDC2 PSORS1C2 EMC8 RNF43 EEF2K OR1F1 CEP192 HBZ DNHD1 COLQ COL15A1 POU5F1B DNAI1 UBB ETNPPL GTF2IRD1 DUOX1 SPATA31H1 POFUT2 GEMIN8 TUT7 SGCA SLC51A ABCA7 FKBP6 IL19 CLDN19 TRPV5 NTF3 RIOK3 LDLR MUC4 CCL1 KLC3 KRTAP5-8 TMEM88 DLAT USH1C CLRN1 MYRF EPM2A KCNA6 LLGL1 CSDC2 IMPG2 LYSET TIGAR IL17C SLC24A1 C2orf81 RPL14 TNFSF4 HROB PFDN6 TEX13A GMFG CEACAM1 PKD2L1 SFTPC HACL2 AHSG LRRC15 CCDC70 COL6A1 SOFU1 RTL10 KIAA1549L TGM4 MAGEC2 CLDN17 HSD17B14 PRPF38B SCEL TIAL1 JSRP1 POU2AF2 KIR2DS4 PIK3R2 CHRD ADH6 PTGIR PRKD3 ADCY1 CLOCK

Column: 41419_2023_5788_MOESM3_ESM.txt--Unnamed_805
Caption: on five independent GBM expression datasets for all the human TFs [33] (Supplementary Table **S2**)  Supplementary Table S2
Genes (82): DLGAP1 GJB3 RTEL1 SLC34A1 KRT73 SLC28A1 VN1R2 KASH5 SGSM1 SNORC AMACR WNT11 CALML3 S1PR2 WIZ ZNF407 FZD8 TBC1D9 C1orf54 JRK TNFRSF10D ZBED5 NTRK1 GPR101 RORC KIAA1614 AKR1E2 CD84 TNFRSF21 BANF2 CAMKV HCAR1 PSG3 UTP18 RANBP3 TFAP2C DNAJC4 TAAR5 H6PD LY6G6D CRYGB FABP6 DHRS7C C1orf210 CCDC9 CLASRP PRDM14 TGM4 GJB4 ATP7B PLA2G6 PLCH2 HYAL4 MGAT4B ABCG4 NALF1 ELF3 H1-7 C9orf78 SAMD4A NCKIPSD CEND1 KCNJ12 GBA3 IL20 MYOZ3 SP1 CHRM2 MEOX1 RNF144A MTHFR CCL11 MTPAP PCDHGA3 B9D2 FTHL17 TTC9 LSM8 IL36R SQSTM1 PDLIM7 NIN

Column: 41419_2023_5788_MOESM3_ESM.txt--Unnamed_806
Caption: on five independent GBM expression datasets for all the human TFs [33] (Supplementary Table **S2**)  Supplementary Table S2
Genes (79): PPCS BAALC TNFRSF9 PRLH ANKLE2 CCL24 NXPH3 LSM14B UNC13D FBXW10B ACTL8 CYTIP ODAD1 ADRA2C FOXP3 KY GPR31 SLC26A1 SAP30L TP63 ZSWIM8 SFI1 GAD2 TFDP3 CLDN1 SLC12A5 CEACAM21 SMAP1 C20orf173 SLC13A2 SNX1 FGF17 DENND2D PADI3 HIC2 AHI1 CLDN3 MROH2B DBP LY6D IGFL2 CACNG5 CIDEC NGF MATCAP2 LDLR GPR55 DRP2 HBE1 HRH2 RARG GRID2 SPEM2 SMTNL2 C4orf17 ERICH1 TSPEAR PELO SYNJ2 TSPAN9 POU3F1 USHBP1 FSTL4 DLK2 XDH ANGPT1 CCDC90B CALML6 GPR78 PRX TM9SF2 ZNF219 ROS1 TIAL1 DZIP3 CDHR5 LRRC20 DYRK1B CRTC1

Column: 41419_2023_5788_MOESM3_ESM.txt--Unnamed_807
Caption: on five independent GBM expression datasets for all the human TFs [33] (Supplementary Table **S2**)  Supplementary Table S2
Genes (77): SEMA7A SAMD10 RHOT1 TGM6 PKP4 APOL3 PLA2G3 SURF1 SLC16A3 L1CAM MOV10L1 HHIPL2 ACAN RIMS1 CPNE7 ARHGEF16 NHSL2 CCDC172 PLEKHA6 F11 KLHL23 FSCB KRCC1 ZNF598 FSHR SLC22A14 AFF2 C14orf180 HTR3C GTPBP4 CACNA1B KCNB2 SIPA1L1 KLK13 LYST TMEM94 TRIM50 MAX AGFG2 CYP2A13 APOC4 SSX3 NDC1 RPP40 LIM2 TFF2 NCOA3 ESRP2 ADAM12 ROS1 GYPA FETUB DUSP21 JAM2 NXPH4 GJB5 TAF6L RUNX1 NFE2L3 MAP2K2 BMP15 F12 FZD5 PPP1R26 RPGRIP1 INAVA PLCB1 AMACR VCPIP1 GTPBP10 CRYBB2 GLRX3 ITGB8 UNC13D PURG CTAGE4 DUS2

Column: 41419_2023_5788_MOESM3_ESM.txt--Unnamed_808
Caption: on five independent GBM expression datasets for all the human TFs [33] (Supplementary Table **S2**)  Supplementary Table S2
Genes (76): CPA5 ZDHHC3 MMP11 KCNC3 PGAM2 CD101 BBIP1 CRYBB2 RGS16 RREB1 SIT1 MRO ARHGAP1 KCNB2 NYX TFF3 TMPRSS2 OR51I2 IGF1 CA6 C20orf173 PRICKLE3 MACROH2A2 MESP2 MOGAT3 FAM194C DMRTB1 SLC38A7 ZSCAN4 AGO1 SYT2 RGS22 HPS6 CHRNA4 PDIA2 HTR4 CNGB3 MAP4K3 SLC22A14 CD1B CDX4 RPL3L TEF EPB41L1 CYP3A7 CXCR3 AGAP2 SLC39A9 SLC34A1 RRP15 CEP250 CENPO ZIC5 UGT2B28 ZC3H7B RAI1 APOC3 ELL DKK4 SLC5A9 HOXC8 NT5M ZBED4 ZCCHC14 GLRA3 OSGIN2 FAM178B P2RX3 MCPH1 CELSR1 IL27RA CYP2A7 FBXL18 SH2D1A GNAT1 CASP7

Column: 41419_2023_5788_MOESM3_ESM.txt--Unnamed_809
Caption: on five independent GBM expression datasets for all the human TFs [33] (Supplementary Table **S2**)  Supplementary Table S2
Genes (75): TIGIT FSCN3 PCGF5 MPIG6B CNBD2 LIME1 ADPGK MGAT4A PM20D1 ATR MTNR1B CYP20A1 GTPBP1 SYDE1 BOP1 LYRM4 TSGA10IP IGHMBP2 RHOT1 TFAP2A GAD2 NONO SPATS1 CLCN1 PRSS1 FLYWCH1 RPS6KA6 CD48 RHOF CD22 LARP4B HSPB9 CDKN2B PRDM8 PYY IDUA EIF4E2 PIGN HSF4 SYT5 TGM3 PPM1B LRCH1 GSTA3 FRAT1 PICK1 KCNJ13 H2AC18 ZZEF1 TRIM61 DHTKD1 PDE6G OBP2A CACNA1A ICAM5 CROCC XPNPEP1 MLPH GGA1 ASB14 KLK12 RARG PRSS22 KRT75 BMP8A LCN2 TINAG KCNH5 SNTB1 FBN1 RAI1 PYHIN1 HOXC5 MCM3AP TCEA2

Column: 41419_2023_5788_MOESM3_ESM.txt--Unnamed_810
Caption: on five independent GBM expression datasets for all the human TFs [33] (Supplementary Table **S2**)  Supplementary Table S2
Genes (81): CHRM5 SMARCD1 ONECUT2 NR1I2 PKLR CD53 CASP1 CCDC28B BCAN ZNF432 ZNRF4 ARMC10 CLDN6 GPR63 BARX1 ARHGAP28 BICDL2 IL2RG LGR4 IVD DRC5 GABRP CNGB3 TGM4 NTN1 TRHDE MYH3 FRS3 MSL2 ACAD8 LILRA5 NLRP1 SPINK4 ZNF75D TMEM92 ADAM9 SNTB2 PDLIM3 MYBPC3 LPA ACVRL1 EDN2 DNAAF8 IQCF3 VWA3A TRIM29 OR2B2 AAK1 PDCD6 PCDHGA3 GLOD5 TJP3 BSND GJC2 MPO PPP1R37 SPAG6 RNPC3 TBXA2R TRIM2 PGRMC2 PRND SEMG1 ST7L TNXB PHF7 COLGALT1 DCST1 RREB1 UTS2 CORT CCN4 TH PDLIM4 CELA3A TTF2 UBE2I CD1C SOAT2 RASA3 THRA

Column: 41419_2023_5788_MOESM3_ESM.txt--Unnamed_811
Caption: on five independent GBM expression datasets for all the human TFs [33] (Supplementary Table **S2**)  Supplementary Table S2
Genes (77): DNASE1 TCF3 FAM76A GRIN2C ALDH3B1 MORN1 NR4A1 SLC6A20 ODF4 HFE APOOL PEAK1 AQP6 PROC OPRK1 SAGE1 EPM2A CLIP1 CTLA4 TEX13B RS1 ICAM1 GRSF1 ARMC9 IKBKE PCOLCE DNAH2 MAST2 MOS GBA3 CYP2A6 KLK4 PHYKPL OGG1 FOXI1 ZNHIT2 SLC6A11 MYH1 APOBEC3G PAX5 SDK2 DNAJA4 RSPH14 SPRN RHEX ADCK2 CPT1A KLHL31 ADD3 DERL3 GUCA1A RPL35A LRCH1 ALS2CL CST2 TPSAB1 ALAD CHRNA6 CACNG1 INTS7 SPMAP2 TMPRSS11D C7orf33 ZNF253 HES2 GMNN MCHR2 PDX1 WDCP DHDH TUBGCP2 KRT12 SLC41A2 TMEM255A GAL3ST2 MC1R NCR1

Column: 41419_2023_5788_MOESM3_ESM.txt--Unnamed_812
Caption: on five independent GBM expression datasets for all the human TFs [33] (Supplementary Table **S2**)  Supplementary Table S2
Genes (71): PLA2G2D CD160 IGL ACE2 UBTD1 C1orf105 ZNRF4 FXYD3 SCG3 COL6A1 OTUB2 RNF20 UBQLN3 TRPM6 ANKRD23 CASP8 MYCL PI4K2A INSL3 OPRL1 POLL POLR2A RSPH6A ADRA1D NOS1 TSNARE1 NRP2 CYP2A6 KCNH4 CYP1A2 KCNA10 ABCC1 MEGF6 GFRA4 RGS14 THRB PAGE4 CAPZA2 NR4A1 ATF7IP PAH TOGARAM1 ZC4H2 VDR L3MBTL1 CD8A COMMD8 TKFC ITGB7 BBOF1 SREBF2 PIK3R5 CDC42 CD58 CDC5L HES7 EPS8L1 NPR3 XPNPEP2 HAAO OR2H1 NMUR1 LRIT1 LTK LMTK1 HOXC11 BNIPL KRT3 IBA57 IL33R MATK

Column: 41419_2023_5788_MOESM3_ESM.txt--Unnamed_813
Caption: on five independent GBM expression datasets for all the human TFs [33] (Supplementary Table **S2**)  Supplementary Table S2
Genes (76): TCHH MAST2 RAB40A OR10H2 HMG20B RSPH14 B3GNT8 COL4A6 KLC3 THSD4 PRKCG DNAH3 CAMP CLDN19 VCX2 SAMD4B BDH2 ZNF79 MYLK3 HCRTR1 KLHL7 PDLIM4 GLP1R PCSK4 TAT CDKL5 GATA1 SNW1 YBX2 CAMK2A CD1E SMARCAD1 TUBAL3 JAK3 CYBB CARD14 PHACTR2 PLCL2 ACTR6 CDKN2D KIR2DS4 MXRA7 PATE2 GUCA1C KIAA0040 LIG3 FXYD3 CCDC71 DNAAF2 ADGRB1 CENPQ SMARCA5 SAXO5 CST2 LOXL3 PTPRO GNG13 PRSS55 PIK3R4 IL18BP IL1RAPL2 MYO18B SLC6A3 AKAP9 RAD51B SAMD11 ING1 PRDM8 MUC8 MTMR8 EDAR EDDM3B GPX1 IL36A NID1 DDX43

Column: 41419_2023_5788_MOESM3_ESM.txt--Unnamed_814
Caption: on five independent GBM expression datasets for all the human TFs [33] (Supplementary Table **S2**)  Supplementary Table S2
Genes (75): KIR2DL2 TIAL1 PNPLA7 IL3 CTSD KCNG2 MICAL2 KIF15 ARHGEF4 UCP3 RAB40B ZSCAN5A CECR2 FAM174B FCMR S100A5 MFNG NLRP4 SOX13 FANCL TRPM3 TRIM29 ARSD BRF1 SLC22A6 IL22RA1 SLC7A8 APOA2 TBC1D25 OR11A1 UBE2A CLDN18 TEX38 KLHL42 ERC1 RPS7 ASPH SMIM8 C1orf210 IMPA2 NEUROD2 GJD2 STRA6 TNS4 PCNX2 LPA BCOR MXD1 LELP1 CYP2C9 CD63 ADRA2C MAGEA10 CCDC17 CLCA2 KPLCE PLAAT2 KMT5C EPS8L1 NMRK2 ARMC1 MYL7 OR51B4 F5 SPMAP2 GNAT1 NR4A1 AGRN STX3 BTG4 AVPR2 WDR19 HS3ST1 EPHA8 TIMM17B

Column: 41419_2023_5788_MOESM3_ESM.txt--Unnamed_815
Caption: on five independent GBM expression datasets for all the human TFs [33] (Supplementary Table **S2**)  Supplementary Table S2
Genes (68): KMT2A CD8B NF1 TRPM2 AMER3 RNF220 TNXB PAIP1 SCARB1 ZNF480 TNMD ZCCHC4 OR51B2 OSBPL3 CLDN19 RFESD ARF4 SEC23IP GARIN4 KPLCE PPIL6 FZD5 TESPA1 RHBDD3 ADAM11 CDKN1C GNB3 KLK1 FGF5 YBX2 LYPD3 RXRB TCF4 ESR2 EDEM1 HCN3 USP12 GFRA3 DLGAP2 NAA16 ARTN VPREB3 SIRT6 GRPR CDKN2B ABCG5 RIMS1 CYP2D6 USH1C CFAP46 KCNJ15 MEPE DGCR6L OR12D2 PHYKPL PLA2G2D IQGAP1 LPAR3 TEKT2 NKX2-1 H6PD CAMKK2 AKAP7 PERM1 MBIP MYCT1 DMAC2L MYLK3

Column: 41419_2023_5788_MOESM3_ESM.txt--Unnamed_816
Caption: on five independent GBM expression datasets for all the human TFs [33] (Supplementary Table **S2**)  Supplementary Table S2
Genes (68): REC8 POLR1F GPR12 TXNRD2 NPC1L1 CA1 TAL1 SAMD11 PRDM6 TMC7 FRMD1 NEK1 SNTB2 PHOX2A MAGEA10 REV1 TP53TG5 ITPRIP ZSCAN10 CFAP74 TMEM92 SAMD12 HEY2 RAB17 GTSF1L CACNG5 APOL5 ZNF385D IRAK4 WDR59 HCFC1R1 ATP2C2 KCNQ3 DCSTAMP SLC25A42 CYP2S1 CCL17 ABCG4 MPP2 POGLUT2 TRAM2 SCGB2A1 ARVCF CLCN7 ITPK1 USF3 RHAG SLC45A2 TRIM14 B4GALT5 IGL GSG1 RUNX1T1 AKAP6 PLXNB2 DCHS2 DAZAP2 AGXT GP1BA B3GNT4 OR51E2 SRC PPP1R2C ANP32E MIOX DNAH3 ITIH4 NCOA5

Column: 41419_2023_5788_MOESM3_ESM.txt--Unnamed_817
Caption: on five independent GBM expression datasets for all the human TFs [33] (Supplementary Table **S2**)  Supplementary Table S2
Genes (70): IVD CTSE DNMT3L TSEN2 IL27RA KCNE2 PTMS TMEM92 TRIML2 TSR3 ACACB TGM5 PLCL2 PCGF2 PARN ICOSLG ZNF250 BPIFB4 ZC3H7B IQGAP1 SEC24D FGF21 TMPRSS2 SCGN DKKL1 TMEM222 PDZD7 TVP23B SHMT2 ZNF79 HNF1A OR3A1 DOK1 KLK7 ALOX12B ARSD ENPP3 DYNC1LI2 BCL2L14 LILRB3 IL3RA SEMA4C FGF5 DCAF13 KIR3DL1 MMP26 RUNX1 GRIK5 ZNF385D HCRTR2 N4BP2L1 MYF6 SLC5A2 NXPE4 APC2 DDIT4 C22orf15 PLD2 KNCN GPR52 CYFIP2 PDZK1IP1 KRT84 SFTPB ADRA1A ANGPTL3 IL23A CCNB3 EXTL1 CLMB

Column: 41419_2023_5788_MOESM3_ESM.txt--Unnamed_818
Caption: on five independent GBM expression datasets for all the human TFs [33] (Supplementary Table **S2**)  Supplementary Table S2
Genes (74): MC2R ESR2 SOSTDC1 ZFYVE9 ARHGAP25 ZNF669 HLA-DOA BSPRY CRACDL CYP11B1 GH2 NRP1 CDX1 AHSP PSG6 ARHGEF28 MB KREMEN2 AJAP1 H2AC18 CHRM4 CDHR2 TSPAN32 OR3A3 LDB3 CDC14B M6PR ARHGAP33 LCN1 INPP5J PRDM1 TMEM95 BMP7 KLRB1 ACE KLF3 UBE2Z LEF1 FUT6 ATG10 MUC5AC RUNX1T1 GMCL1 VAC14 ARR3 PIGR ZNF765 LELP1 KLK2 TMPRSS4 PPCDC HLA-DQB1 GNRH2 PLXNB3 AGAP2 BCL7A LRIT1 GAPDHS CPN2 NLGN3 PGLYRP4 LTB4R2 DNAJC5B ANKRD53 DST MAP3K10 SCN10A BCL2L10 HOXD13 HEY2 IL37 LCT ADRA2B HECW1

Column: 41419_2023_5788_MOESM3_ESM.txt--Unnamed_819
Caption: on five independent GBM expression datasets for all the human TFs [33] (Supplementary Table **S2**)  Supplementary Table S2
Genes (73): EXOSC1 PCSK6 PSORS1C1 ESRRB ZNF14 HLA-E IKZF1 AADAC EFCC1 GPN3 CLEC12B SLC34A1 TREML2 RAB17 DRC12 PANX2 GNB3 NECTIN1 ACTG1 KNL1 TMPRSS6 PIGR GRK1 SCN5A MBD4 ESRP1 BMP4 OPRM1 MED9 C22orf15 PSG3 WT1 CALCB STEAP4 NCAPH2 NPBWR1 RPL4 SLC24A2 ZNF154 TAPBP PIP SLC22A14 EPB41 CHRM2 GGTLC2 OR7C1 LARP4 RDH16 GDPD3 RALGDS APOBEC2 MAF INSRR CPLX2 CNR2 ACSM5 KLRD1 KIR2DS3 RAD17 CASKIN1 CHRNA2 MDFI BRAP IL18BP STAT2 CLEC2B MYCL KLHL35 HMGCS1 TAPT1 STAU1 HTR7 RBMXL2

Column: 41419_2023_5788_MOESM3_ESM.txt--Unnamed_820
Caption: on five independent GBM expression datasets for all the human TFs [33] (Supplementary Table **S2**)  Supplementary Table S2
Genes (72): VPS53 DRD3 OSBPL7 MGAT5 MUC13 ZCWPW1 SEC14L4 SCN2B CACNG6 LLGL1 C16orf46 FZD2 RAI1 SYT5 OXCT2 SLAMF8 SCN8A SERP1 RPF1 SLC22A13 DCT DRD2 TRPV4 PROM2 CMA1 TGM4 EZR MCFD2 ST14 LIPC DYRK1A PGP RNF122 IL36R SLC2A6 NPR3 FUT7 FOXP2 PIN4 MC3R DEDD2 RGS9BP CRACR2B ALOXE3 LCN1 RAE1 UBA6 PSD AMZ1 RWDD2A PTBP3 IKBKG TNFRSF17 F13B LUC7L3 EVPL USP3 RPL19 LILRA5 GP1BA MAP4K1 VAMP4 LIPE LIMK1 C22orf15 NR4A3 PPIL2 FOLR3 SPTBN1 SLC22A24 ADGRG3 CKAP4

Column: 41419_2023_5788_MOESM3_ESM.txt--Unnamed_821
Caption: on five independent GBM expression datasets for all the human TFs [33] (Supplementary Table **S2**)  Supplementary Table S2
Genes (78): TSACC DICER1 TRMT2A CD1B CACNA1A BCAM NCSTN FGF18 CHRM5 TCF3 MED13L TAL1 RNF207 GMPS OR51B5 C11orf16 ALAS2 L1TD1 PRAMEF10 FETUB HUNK KIR2DS1 MS4A12 RPS24 TKFC COLQ UBOX5 ANKAR RPAIN OTUD7B ATRAID CCL27 IRF4 EHMT2 CTSE TNFRSF4 OBSCN MEF2B YTHDF1 PSG9 SFN RHO ATN1 POM121L2 COL1A1 RASA3 ZMYM6 PRKCI CYP2E1 CXCR6 DPEP2 SINHCAF SYT13 GABRQ BUD31 RNASET2 TBC1D10C JMJD1C RAI1 IGSF22 PLPBP FBXW10B PAH SCNN1A OXCT2 MAP3K10 NHERF4 DOHH RGS6 AGTR2 MGAT1 MED12 TRIM17 TMEM33 DCAF4 FBLN1 CDHR2 CKAP4

Column: 41419_2023_5788_MOESM3_ESM.txt--Unnamed_822
Caption: on five independent GBM expression datasets for all the human TFs [33] (Supplementary Table **S2**)  Supplementary Table S2
Genes (69): NBEA SMOC1 COL9A2 GPNMB COL11A2 NOCT F2 CASS4 SCGB2A1 RP1L1 CD80 CRYGN CYP2D6 FAM110D RAI1 LAGE3 SLC23A3 NRG1 BMP8B CD207 BLK OVOL2 GCGR PHLPP2 TNFRSF8 HAUS5 GPRC5D RAB3GAP1 SLC17A7 C1orf116 MAGIX MAPK9 VENTX PSMG2 B4GALNT3 RLN1 SP140L FGF5 CSTL1 OGFR WDR93 PPP1R14D RIN3 SCTR PDLIM4 NYX IL17B CAPN11 MYOZ2 HSPA9 SLC25A47 ACE2 TBC1D9B GALNT6 TMED1 ESS2 C2orf68 LCK HAPLN2 NUP188 RARRES2 H4C11 FGF17 TSSK2 GUCA1B GBX1 OR2B6 ITGB4 KIR2DS5

Column: 41419_2023_5788_MOESM3_ESM.txt--Unnamed_823
Caption: on five independent GBM expression datasets for all the human TFs [33] (Supplementary Table **S2**)  Supplementary Table S2
Genes (73): EPOR CADM3 RANBP3 NOS1 ADRB3 ADH1C ADRA1A NPBWR2 PPY MLN CCIN SLC39A5 RNF43 SLFNL1 TNPO2 TMED7 HAND2 DDX43 RASGRP2 BDKRB1 HR SRCAP CEACAM19 NR1I2 PDE1B ANKRD34C RPL13 BMPR1A RAD51D GSTO1 XPNPEP1 F7 GCNT3 EDN3 NCR2 MT1HL1 MYH10 HS6ST1 OXT SLC25A47 PRDM14 ORAI2 CSTB NLRP1 ZNF440 RARA SLC17A9 GPSM2 ARHGAP28 YARS2 TNFRSF9 CXCR5 USP21 MAB21L4 IFNA7 PRRG3 NPAS1 HPS1 ADAD2 PAPOLA LPO EPX MGAT5 FMNL1 GPBAR1 ADAM12 ARHGEF16 SEC22B LENEP GUCY2D RCAN3 MACO1 SELENOM

Column: 41419_2023_5788_MOESM3_ESM.txt--Unnamed_824
Caption: on five independent GBM expression datasets for all the human TFs [33] (Supplementary Table **S2**)  Supplementary Table S2
Genes (74): GPR135 LGMN TRIM46 WLS SOAT2 AQP10 IL36R TRPM1 SUSD6 SLC22A7 WDR59 LAMC2 TNFSF11 RRN3 CABP4 POLR2A MUC13 TTC22 SHOX NGB PICK1 OAZ3 PLAAT1 RSBN1 P2RX1 SFTPB GPLD1 FKBP5 CRYGC PELO PHOSPHO1 DAB2 TRPM3 MRPL17 SLC7A1 MUC3A ZNF337 ADM2 IKBKE FBXL8 ABCD1 TEX55 BPY2 LRRC15 CYP11B1 CD79A MRAP SLC22A6 ZCCHC8 CRISP1 RTCA NAALADL1 SLC51A NECAB3 HHIP RHAG TFF1 TMED9 GUCA2B PRMT2IP OMP LGALS13 CIITA SEMA4A C17orf78 COL11A2 KCND3 LDLR NAA40 GKN1 SPTBN4 RANBP17 MAP7D3 CACNA1I

Column: 41419_2023_5788_MOESM3_ESM.txt--Unnamed_825
Caption: on five independent GBM expression datasets for all the human TFs [33] (Supplementary Table **S2**)  Supplementary Table S2
Genes (73): THAP3 WSB2 CCNP KLF3 GATA5 CUX1 CYP3A7 ATP1B4 GNL3L MYL3 ACOT9 RASEF GBX1 CTSW SMARCA4 DCHS1 CYP17A1 SEMA4F PGLYRP4 TMED8 ULK4 TP53AIP1 TNFSF8 SLC39A8 FOXA2 PDZK1IP1 SPINK13 SYT8 CXCL17 LRRC59 SCO2 PTPRH P2RX2 IVD TTC9 RYR2 CASP10 GNAS PRKCG ZBTB40 ADTRP MIP APOL5 SLC18A2 PGAM5 KLHL11 PGAP6 OXCT2 UNC13D IL3RA BCAN GATA2 HSPA12A FGFBP1 F11 DRP2 RNF43 CHMP1B BTG3 SIGLEC8 SMCP RHEX MOB1A ZNF302 IL3 SLC25A44 BDKRB1 IGHMBP2 MOS GDF3 RPL14 GRK1 SPANXC

Column: 41419_2023_5788_MOESM3_ESM.txt--Unnamed_826
Caption: on five independent GBM expression datasets for all the human TFs [33] (Supplementary Table **S2**)  Supplementary Table S2
Genes (73): C10orf95 SERHL2 EPS8L1 TNIP3 P2RX5 HEY1 WDR12 GRAP POU5F1B MRC2 LPA DLL3 MAP3K10 FOLH1 GJD2 PCDHA3 TRIM67 RASAL1 BAHCC1 GBGT1 TRPA1 BPIFA2 F13B TRIM17 SLC39A8 SQSTM1 CYP3A7 SHQ1 CCDC87 PIANP HIF1AN SCN2B AXL MYH14 FAM171A2 EPHA8 IGL SLC8A1 SLC25A47 AFF2 GYPA CYP2F1 VWA5B2 GNAT3 CADM3 OSM DMPK PTGIR ATP12A ZNF468 TAL2 CCL7 MLST8 RSPH6A OXCT2 MTMR10 TP63 TRMT9B ANXA4 DGKQ CLDN15 SYCE3 ZNF550 SERPINA5 SCN7A FBXO11 SPAG6 MVB12B ZNF236 MICAL2 ACTL7B MOS COX5B

Column: 41419_2023_5788_MOESM3_ESM.txt--Unnamed_827
Caption: on five independent GBM expression datasets for all the human TFs [33] (Supplementary Table **S2**)  Supplementary Table S2
Genes (71): SMG8 ATRNL1 MUSK IGLL1 SPRR2B AKR1C1 UBASH3A EDA BBS9 ARTN OPRPN CCDC63 GRHL2 MTHFR BSND MMP2 PAX3 APOB KCNMA1 P2RY2 SLC37A1 B4GALT1 TGM4 ENPP3 P2RX6 CYB5A SERPINA10 AKAP6 ROS1 GPR63 MLN CCDC40 TBATA GP1BB HNF1B CMA1 HTR3B CD40LG LRRC74A WRAP53 C17orf78 TNK1 GPRC5D PI4K2A SGTA USP12 SERPINA2 SOX12 ITPR1 CD6 MKNK2 OR51E2 SCTR PLCB2 BTF3 RPS6 IFNA8 DIO2 EVPL SH3BP4 CD28 ACVR2B TEDC1 NUDT18 HIVEP3 DUSP4 DKKL1 KIT PRX ZBP1 FAXDC2

Column: 41419_2023_5788_MOESM3_ESM.txt--Unnamed_828
Caption: on five independent GBM expression datasets for all the human TFs [33] (Supplementary Table **S2**)  Supplementary Table S2
Genes (73): HCRT KLK4 BEND7 RSL1D1 CNNM3 FRMD1 RIOK2 FEM1B SERPINA4 CXCR3 CCDC59 FADS3 PAX5 ORMDL2 ABHD4 PRSS36 GAD2 EPS8L1 TNPO2 LGALS13 ALDH3A1 ZNF133 CATSPERG P2RY2 NUP160 RXFP3 DNAI2 RFTN1 SLC22A17 SACK1E TNK1 NLRX1 SET PSG4 SMTNL1 DEFB132 SPAG11A PFKFB1 AVPR2 CNPY4 RFPL1 SULT2A1 MAP4K5 IL17B TMEM102 PARD6B SLURP1 SHANK1 TBC1D21 NKX3-1 MMP17 HDAC6 OR1A2 TRPM1 B3GNT4 TSSK2 PYHIN1 ELP6 TNMD N4BP1 HTR4 KRT31 VAMP3 ARHGAP28 ALPG TSPAN1 DGCR8 NFKBIL1 DUOXA1 PRTG ACAP1 DNAI4 HAO2

Column: 41419_2023_5788_MOESM3_ESM.txt--Unnamed_829
Caption: on five independent GBM expression datasets for all the human TFs [33] (Supplementary Table **S2**)  Supplementary Table S2
Genes (70): ANXA4 DAB1 PGBDF QPCTL LIPE ARMH3 EXTL1 CYP46A1 MRTFA XKR8 NPTXR TREX2 TDO2 ADAMTS6 ITPRID1 LYPD5 CYP4B1 TFAP2C OOEP PIGO KIR2DS1 POLR2A CSNK1G1 LINGO3 OXTR OR14J1 C11orf16 PADI4 OPRPN MRS2 PATZ1 KLK15 CAPN11 SERPINA6 AKAP12 ITPK1 GUCY1B1 ECE2 GDPD3 TRPV3 GLB1 MPL CYP3A4 RPS11 KIR2DL1 PCIF1 C2CD2L CEP76 ADAM30 SPATA19 MMP17 DCUN1D2 H1-3 COX7C FOXH1 NOX5 PIGR TEX47 ADARB1 TESPA1 HTR3B SLC16A8 UBQLN2 NEU3 MEPE PRLR DMC1 TNNI3 KIR3DL3 CROCC

Column: 41419_2023_5788_MOESM3_ESM.txt--Unnamed_830
Caption: on five independent GBM expression datasets for all the human TFs [33] (Supplementary Table **S2**)  Supplementary Table S2
Genes (64): TMEM190 NENF SLC5A5 TARP LXN CYP8B1 ASGR2 SAMD12 MRPL39 DNAH3 ARHGAP1 HK1 MSI1 PNMT GLRA1 SLC68A1 SCGB3A1 ADAMTS20 GJD4 PRSS1 UBTD1 CDK5RAP1 OPRM1 KANSL3 PIWIL2 SPPL2C PQBP1 SMG6 SERPINA7 PLEKHG3 FAR2 METRN LPA EPS8L1 PKHD1 IL22 HCRTR2 IFT122 SLC23A1 FOXL1 HTR2A EFR3B DNAI2 VAMP3 MAPK8IP3 HRG S100G TBX1 ARMC9 MCM3AP RAPGEF3 TNNT1 ALPI IL37 DENND1C IRAK1 IL17A TIMCC RAB3IL1 CARD10 PAGE1 TREML2 KIF24 SRPK2

Column: 41419_2023_5788_MOESM3_ESM.txt--Unnamed_831
Caption: on five independent GBM expression datasets for all the human TFs [33] (Supplementary Table **S2**)  Supplementary Table S2
Genes (60): CCT8L2 OPRM1 PSG9 GFI1 JADE2 HTR4 SLC12A9 CHORDC1 MYOC ANO10 TDRD12 ANXA11 WNT6 CRYBB3 HTR3B PLD2 KCNE2 PLCXD2 ASIP ITIH4 FSCN3 CD22 NXPE4 CSF1 SERPINB10 ZNF843 CD8B SHOC1 TESMIN GPN2 TRIM29 SPAG6 CYB5R1 MSL1 MAPK8IP3 CNTNAP2 SYNE4 CACNG6 TNR MAP3K9 EXOSC1 MAP1LC3B HNRNPL PAOX ZNRF4 TBATA NGF S1PR4 RNF122 OVOL1 ANXA2 ARHGEF15 TRIO PRG2 DCBLD2 ZNF696 PDE4D MTHFR WNT8B SLC6A4

Column: 41419_2023_5788_MOESM3_ESM.txt--Unnamed_832
Caption: on five independent GBM expression datasets for all the human TFs [33] (Supplementary Table **S2**)  Supplementary Table S2
Genes (63): GRID2 UQCRB AGFG2 SAP30 FAM110D CDH15 ELMO3 TRPV4 ARHGAP28 AP1M2 C10orf62 TPO GABRR2 SPATA19 OR1C1 TP73 CCDC70 MUC5AC S1PR2 MAP3K19 TCF20 CBLL2 HSD3B2 HCRTR1 ADAMTS7 SERPINB13 TDRD5 IGL PAPPA2 CLIP3 GADD45GIP1 TRIM58 EPHA10 NOVA2 GRIP2 ATF7 ZNF589 LRRC40 PAFAH1B2 ITLN1 ADARB1 SSTR3 GRIN1 MR1 OSM BPI LUM TRAPPC13 ESRRB TMEM209 PTGER3 PRDM14 RER1 PGP MAG KLK14 HSPB7 C6 SERPINA4 MOGAT2 PHF8 CREBBP ABHD6

Column: 41419_2023_5788_MOESM3_ESM.txt--Unnamed_833
Caption: on five independent GBM expression datasets for all the human TFs [33] (Supplementary Table **S2**)  Supplementary Table S2
Genes (65): NR6A1 PAX5 HAND2 ESRP1 MUC3A KRT18 THAP2 PRLH SCN2B PRG2 FOXE1 CDC73 FAAH2 HTR5A DBF4B MUSK STX19 SERPINB3 MOAP1 LILRA3 SLC22A8 RUNX3 SEBOX MEAK7 ESR2 CCDC57 TBC1D8 NMRK2 ALLC CNNM1 NOS1AP CLDN18 AMBN TNFRSF25 ZNF391 THPO HEXA JPH2 B3GNT4 TAPT1 ADGRF1 OR2H1 KCNJ14 HDAC6 FSCB OOSP2 C7orf57 MST1R SLC44A4 PPP2R2D RALYL AGXT TREML2 CCL11 PLLP SH2D6 MCF2L TNP2 IFNW1 LIMD2 CLEC4M KLK12 CFP ACKR3 ACE

Column: 41419_2023_5788_MOESM3_ESM.txt--Unnamed_834
Caption: on five independent GBM expression datasets for all the human TFs [33] (Supplementary Table **S2**)  Supplementary Table S2
Genes (67): PAPPA2 PCDHGA1 SLC5A5 PDIA3 ADGRG3 FNDC8 OASL PRG2 GKN2 HECW1 ARHGAP4 FOXN1 TXNDC2 FAM114A2 IL21 FBXW10B KLC1 MPL GAS2L2 IHO1 SLC22A11 PAPOLG B4GALT7 KCNJ1 CD8B SP6 TMPRSS2 FASLG CPNE6 MPPE1 KLK14 SPRR4 PNMA3 TRIM31 KCNMB3 MS4A15 OR5I1 TKTL2 SPOP SLC1A6 CADM3 SERPIND1 APOA2 MUC13 MVK SLC34A1 NAAA C5AR2 OPRL1 PSG7 GHRH EPHA6 CCL25 TMCO6 DTX3 KLK15 MDGA1 GDF3 ADGB PAX3 LRRFIP1 MUC4 TPCN1 YBX3 CYP21A2 CLTA P2RX1

Column: 41419_2023_5788_MOESM3_ESM.txt--Unnamed_835
Caption: on five independent GBM expression datasets for all the human TFs [33] (Supplementary Table **S2**)  Supplementary Table S2
Genes (58): NEU3 TBX2 PCYT1B CRCT1 ART4 CTDSPL LCE2B CACNG5 ABRAXAS2 MLXIPL DGAT2 POU6F1 SGCG DCN CENPO GABRB2 P2RX5 APOM TEX44 HAAO VRTN NXPH4 RAB11FIP4 GPX5 PDIA2 CD79A CYRIB HBQ1 HEATR1 ARL10 CDC14A IQSEC3 LMNTD1 OPCML SLC66A1 CRTC1 ELF3 MYBPH LTBR TNS1 DNMT3L TRPA1 NPFF TOM1L2 B4GALT1 TGM4 ABCB11 NPC1 SLURP1 OPRM1 RUNX2 AMACR MEPE PAX4 PCDHGC4 PCDHA6 CIITA BPIFB2

Column: 41419_2023_5788_MOESM3_ESM.txt--Unnamed_836
Caption: on five independent GBM expression datasets for all the human TFs [33] (Supplementary Table **S2**)  Supplementary Table S2
Genes (66): MYRIP HCAR1 TNS4 MUC16 MAPK8 TSPYL5 MPPED1 PRSS21 MTAP MMP11 CD84 PCOLCE2 PKP1 TEX11 SFTPC PAX7 PDE4A STMN1 CLEC10A IL36R SH2D1A HNF4A TMEM229B SAMD4B IL18BP A4GALT PRB1 NRP2 CBX2 AKR1A1 MYOC FEV DLX6 VPS16 PTPN1 LRRC43 RTRAF C10orf67 UBE2L3 TRPC5 CCDC70 SLC25A44 SEL1L2 RAB31 KCNJ5 RINT1 POLL ARID3B HNRNPUL2 LAGE3 OR3A2 PAX5 PSG9 DLG3 ATP1B4 CBY2 PLIN5 ZNF169 SH3BP2 MTNR1B SHBG SLC35F6 LPAR3 ARSD GRAP2 APOA4

Column: 41419_2023_5788_MOESM3_ESM.txt--Unnamed_837
Caption: on five independent GBM expression datasets for all the human TFs [33] (Supplementary Table **S2**)  Supplementary Table S2
Genes (66): HTR3C RNF39 GRTP1 SMC5 RNF17 SLURP1 MAGEC3 PDPK1 MUC4 EXOG MRTFA GATD3 SLC45A3 GNAS ILRUN OTOF SCGB1A1 DOT1L DTX3 PRR19 AIRE CDKL1 CIITA ADAM29 NEUROD4 LTB4R PIM3 EDN3 KIF25 PDLIM4 FAM124A SHBG ATP5F1E NMUR2 RARB MPL HAUS6 ALG2 FBXL20 S1PR4 DCAKD HEXB VRTN NENF LMNTD2 TRPC7 SLC6A4 CACNB3 CEP250 ATF5 NPFFR1 PGCKA1 SH2D1A NMRK2 ADAMTS13 TUT1 SYP ANKS4B TRPV4 BCL2L15 TMEM92 AQP1 PAX8 TRA MYBPC3 NR2C1

Column: 41419_2023_5788_MOESM3_ESM.txt--Unnamed_838
Caption: on five independent GBM expression datasets for all the human TFs [33] (Supplementary Table **S2**)  Supplementary Table S2
Genes (65): ZNF835 WFDC9 MYH8 CD4 IVL AP4E1 SDK2 ABL2 DHRS2 AFTPH CPLX2 OAZ3 THRA TACR1 DNHD1 OPRD1 CYP2D6 ACAD10 TNNT1 ACOD1 MUC5AC ULK4 DISP3 PAPOLA FCRL2 LEMD3 SIGLEC7 BTRC ADM2 CCAR2 SLC2A8 C1orf116 GSDMC BIK PCNP PRB1 RAD52 FOXP3 FNDC8 LPIN3 HUNK NOP16 ERBB2 FCAR AAMDC ZMYM6 TRPM1 MPP1 TMPRSS4 NFKBIL1 CYP4A11 PBOV1 CHRNA2 SYNE4 SHOX ATN1 CLDN11 SLAMF7 TSPO DLG4 ZBP1 IFNA21 PLCH1 GPR35 MSR1

Column: 41419_2023_5788_MOESM3_ESM.txt--Unnamed_839
Caption: on five independent GBM expression datasets for all the human TFs [33] (Supplementary Table **S2**)  Supplementary Table S2
Genes (63): TCL1A SACK1H MRAP IGL IFNW1 CFB ABHD8 NLGN2 OGFOD2 PSD3 FAM110B TIRAP HTR6 KRT23 TNK1 DNAH2 TNXB MYH4 GSG1 GNL3 TRPM8 CDK15 GABRG3 ALB EFCAB6 APOOL ARMC9 CARS1 GIMAP5 MFSD12 CAMK2B ALOX5 TFB2M BCL2L14 CPA4 FFAR2 ATP1A4 PCBP3 COPS8 FABP7 OSBPL7 CLDN17 CYP2A7 N4BP2L1 PLEKHF1 PARP4 EPS8L2 ESR1 ADGRG5 CLCN1 SLC25A41 CAPN9 ETV7 GIMAP6 WDR59 EDA RSPH6A TSKS PMEL GUCY2F PRDM14 XPNPEP2 TMPRSS6

Column: 41419_2023_5788_MOESM3_ESM.txt--Unnamed_840
Caption: on five independent GBM expression datasets for all the human TFs [33] (Supplementary Table **S2**)  Supplementary Table S2
Genes (66): PRELID3B RCHY1 MRGPRX4 SPINT1 KRT20 AIF1 SPATA31E1 LMAN1L RRP12 CCR6 GGN NFATC1 CAMTA1 PRX EXOC3L2 SLC22A7 ZNF605 PLA1A IKZF4 IMPACT SIT1 PCDHA3 LRRC18 ANKMY1 OR1A2 LZTS1 CACNB2 SLC6A2 TCTN3 GPR63 MAPK3 RNF181 LHX6 PRSS54 SSX2 CCNJL REG1B DDX31 PBX1 TMC5 DLC1 MIA ULBP2 GAPDHS CABP5 CNTNAP2 PRSS50 PTK2 HMOX2 CYB5R1 SPATA46 BRDT GRIN1 FGG CEMIP2 TRIM15 IL21 NOX5 OOEP PTPRR ALDH1A2 NUP214 ST8SIA3 GRIN2B MAN1B1 XIRP1

Column: 41419_2023_5788_MOESM3_ESM.txt--Unnamed_841
Caption: on five independent GBM expression datasets for all the human TFs [33] (Supplementary Table **S2**)  Supplementary Table S2
Genes (67): NGF DACT2 GCKR PRRG2 IL13 KIR2DS5 FHIP1A KCNIP2 ILDR1 SPDEF SPRR2G TSPAN1 GPA33 GRAP CRYBG2 RUNX2 CAMK2N1 PRPH2 NIBAN3 PRSS1 HLA-DOA KLK14 MAP1A HCRTR1 HERC2 CRIPT TRAF1 BMP3 OR10H1 GLP1R LARP4B NRAP PNMT SETD9 CDC25C SLC25A34 HSP90AA1 CCNT2 TRPC4AP ACTL8 MRPL17 SOCS7 SLC9A5 PGM5 TMBIM4 ARMC6 MMP21 DDX51 CD1A KCNK5 SIX5 DUSP21 LPO ARMCX3 KDSR LRCH4 DIPK2B SKAP1 ELOA2 HTR3B CYP2C9 IL25 NIN BCL2 TEX15 BAZ1B TREML2

Column: 41419_2023_5788_MOESM3_ESM.txt--Unnamed_842
Caption: on five independent GBM expression datasets for all the human TFs [33] (Supplementary Table **S2**)  Supplementary Table S2
Genes (70): TBC1D25 GJC2 NCAPH2 CIDEA EPS8L1 WWOX OR2J3 ACSBG2 AQP1 BEX1 BICDL1 ZBTB7C GGA2 SEC14L3 SLC30A8 CYP3A43 PTCRA OPN5 SRC GPR32 P4HA3 AMELY SCN10A CD1C PLAC1 CPNE7 SLC5A4 PRSS1 ALDH3B1 CYP2W1 FOXN4 MMADHC CCNP VN1R2 SNED1 PCSK6 OPRD1 ZMYM2 TEX261 TSPAN32 MICALL2 WAS ADAMTSL2 PIK3CD CASR VRK3 GPR25 ZNF277 CCL22 SRSF11 SPMIP3 KIF24 KIR2DS3 SLC10A1 GPR132 RHEX FUT2 CD5 MROH7 TFRC LIM2 ZNF219 TP53I11 NT5M TRIM42 EFR3B GALNT10 PIK3C3 CHST3 CDC42BPA

Column: 41419_2023_5788_MOESM3_ESM.txt--Unnamed_843
Caption: on five independent GBM expression datasets for all the human TFs [33] (Supplementary Table **S2**)  Supplementary Table S2
Genes (69): C1orf159 CEMP1 FUT7 PDE3B DAOA BMP7 PLSCR1 IKZF1 GRIN1 CFAP46 ZNF552 PRR13 TREML2 OR12D3 PBX2 PITX3 CACNA1F ZBTB12 REM1 ZNF335 FBXL18 CHRNB2 OTC PDCD1 CD6 GGA2 SPCS1 APOL6 SLAMF1 PSPN TSSK1B NRSN2 HRK SLFN5 INTS3 NEUROD4 C1orf105 SPMIP9 SEC14L4 GSE1 MUC2 HOXB1 KLK7 SLC10A2 PRRX2 PNMA3 CFAP45 IL22 TJAP1 IHH ZNF154 CD300LB APBA3 SHANK1 ABHD6 PRAMEF12 TACR1 ADPRH SAMD4A HNF1B SNRPE VAMP1 FAXDC2 OPRM1 EEF1AKMT2 COL13A1 HPF1 ZNF79 TMEM252
